Paper: PMC6149542
Source: Rummagene, which extracts columns of genes from supplementary tables. Genes are given as human symbols even where the study used another organism, and not in the table's order.

Column: v1.xml-Table_1-Unnamed_0
Genes (5): BDNF, DLG4, FNDC5, IL6, SYP
